Source: Rummagene, which extracts columns of genes from supplementary tables. Genes are given as human symbols even where the study used another organism, and not in the table's order.

Genes (24): CALCA CCL2 CCL5 CXCL10 CXCL12 CXCL9 EGF IL10 IL13 IL15 IL17A IL2 IL3 IL4 IL5 IL6 IL7 IL9 KITLG LIF PTN TNF TPO VEGFA
Column: 41467_2019_11490_MOESM4_ESM.xlsx-Supplementary_Figure_6-Supplementary_Figure_6a
Caption: files or from the corresponding author upon reasonable request. The source data underlying Figs. **1b, c, e**  Source Data

Paper: PMC6694155
